Gene lists read by software from the paper's tables and supplementary files (Rummagene). Names were converted to human gene symbols, whatever the organism studied; row order is not kept.

Genes (5): GAB1, NF2, RAF1, PAK1, MET
Column: NIHMS324032-supplement-8.pdf-1-Gene
Caption: of pBabe-Puro-Flag-PAK1 using QuikChange®IIXL (Stratagene, Santa Clara, CA, USA). Primer sequences are shown in **Supplemental Table 1**

Paper: PMC3291810
